Paper: PMC5831753
Gene lists read by software from the paper's tables and supplementary files (Rummagene). Names were converted to human gene symbols, whatever the organism studied; row order is not kept.

Column: 12974_2018_Article_1103.nxml--Genes
Caption: Total RNA (**1**)  Primers used in real-time PCR analysisTNF-αIL-6CCL2CCL4Arg-1Mrc1IL-10VEGF-AEPOGAPDHHPRT
Genes (7): HPRT1 GAPDH IL10 EPO CCL2 CCL4 IL6
